Paper: PMC10806268 (part 73 of 167)
Source: Rummagene, which extracts columns of genes from supplementary tables. Genes are given as human symbols even where the study used another organism, and not in the table's order.

Column: mmc5.xlsx-h_all_v2022_1_Hs_symbols-Unnamed_204
Genes (933): AARS1, ABCA2, ABHD12B, ABL1, ABLIM1, ACAD9, ACADVL, ACE, ACSL5, ACTB, ACTN4, ACVRL1, ADAM9, ADAMTS12, ADAMTS16, ADAMTS19, ADCY5, ADGRF5, ADIPOQ, ADNP2, ADPGK, ADRA2A, AGAP3, AGT, AGTR2, AGTRAP, AIG1, AJUBA, AKR1B1, AKT1, AKT2, ALDH1A2, ALG1L2, ALKAL2, ALS2, ANGPTL3, ANO9, ANXA1, AOC1, APC, APOBEC1, APOC2, APOH, APP, ARFGAP3, ARHGAP22, ARHGAP35, ARID2, ARL3, ARNT2, ARRB1, ARX, ASAP1, ASIC3, ATAD5, ATF6, ATF7IP, ATP12A, ATP1B1, ATP2A2, ATP2B4, ATP2C2, ATP5PB, ATP6V0A2, ATP6V1B2, AURKB, AVPR1B, AXIN2, BAG2, BAG3, BANP, BAZ1A, BCL2L1, BCL7C, BFSP2, BICDL1, BICRA, BIRC7, BLNK, BLOC1S5, BLTP1, BMAL1, BMP2, BMP6, BOK, BRAF, BRCA1, BRCC3, BRD4, BTC, C14orf39, C4BPA, C9, C9orf72, CAB39, CACNA1H, CACNB3, CADM3, CALCR, CALM1, CAPN2, CAPRIN1, CASC3, CASK, CASP2, CASQ2, CAV3, CBFA2T3, CCAR2, CCL16, CCL18, CCL5, CCL7, CCND3, CCNDBP1, CD163L1, CD2, CD27, CD28, CD36, CD38, CD40LG, CD47, CD55, CD63, CD81, CD9, CD93, CDC26, CDC42, CDH1, CDK12, CDK5RAP3, CELSR2, CEP152, CEP295, CEP97, CES2, CFD, CFI, CHMP1B, CHMP2B, CHMP4B, CHRNA10, CHRNA5, CHTF18, CITED1, CLDN4, CLEC3B, CLIC4, CLIP1, CLSTN3, CLVS2, CNOT11, CNTN1, CNTN2, CNTNAP1, CNTNAP3, COL15A1, COL2A1, COL4A3, COMMD1, CORO1C, COX15, COX7A1, COX7B, COX7B2, CPS1, CPSF7, CPT1C, CRADD, CRHBP, CRK, CRY2, CRYAB, CSDE1, CSF2, CSGALNACT1, CSNK1A1, CSNK1G2, CTC1, CTF1, CTNNA2, CTNNB1, CTNND1, CUX2, CX3CR1, CXADR, CXCL12, CYB5R4, CYC1, CYP1B1, CYP2C18, CYP2W1, CYP4Z1, CYP7B1, CYTH4, DAB2, DAP3, DAZ3, DDC, DEFA3, DEFB109B, DEFB124, DEFB130A, DENND6A, DERL2, DGKQ, DGUOK, DHCR24, DHFR, DHX29, DIAPH2, DIP2A, DISC1, DLG2, DLG5, DLL1, DMAC2L, DMD, DNAJB11, DNM2, DNMT3B, DOC2B, DPH1, DPH2, DRG1, DSC1, DSG4, DTNBP1, DUSP22, DVL2, DYNLL2, E2F1, E2F6, E2F8, EDN1, EFNA1, EGLN1, EGR1, EHD4, EIF4G1, EIF5A, EMC10, EPHA1, EPHA2, EPHA4, EPHB6, EPS8, ERC1, ERCC1, ERN1, ETF1, ETFBKMT, ETS2, EXOC3, EXOSC5, EXT1, EYA2, FA2H, FAM156A, FANCA, FANCC, FANCD2, FAP, FCN1, FCRLB, FEM1A, FER, FES, FFAR3, FGF10, FGF2, FGF4, FGFR2, FGG, FLRT1, FLT1, FLT3, FMR1, FN1, FNBP1, FOXA1, FOXG1, FOXP1, FPR1, FPR2, FRMD7, FURIN, FZD3, GAB1, GABRA2, GABRQ, GADD45A, GALNT11, GAPDH, GAS6, GATA3, GBP1, GDF10, GDNF, GFRA2, GJC3, GLI2, GLIS1, GNAL, GNAT1, GNAZ, GNG12, GNL3L, GNPAT, GOLT1A, GPER1, GPI, GPM6A, GPR31, GPR55, GPR83, GRAMD1A, GRIK4, GRM5, GSK3B, GSTO1, GSX2, GUCY1A1, H1-4, H2BC12L, H2BC9, H3-4, H4C14, H4C2, HCFC1, HCK, HCLS1, HECW1, HEPACAM2, HES3, HFE, HIGD2B, HINT1, HINT2, HIPK1, HJV, HLA-DOA, HLA-DPA1, HMGB1, HNRNPA1, HNRNPF, HNRNPK, HNRNPU, HOXA7, HOXB2, HOXD10, HPCA, HPGDS, HRNR, HS3ST3A1, HSD17B7, HSD3B2, HSP90AB1, HSPA1B, HSPA8, HSPD1, HTR2A, IFNA1, IFNA8, IFNG, IFT20, IFT54, IFT70A, IGF1, IGF1R, IGF2, IGFBP5, IGFL2, IHH, IKBKG, IL10RA, IL13RA1, IL17A, IL17RA, IL1A, IL1B, IL23R, IL24, IL4, IL6, IL6R, IL7, ILDR2, ING2, ING4, INVS, IQGAP1, IRF5, IRF7, IRS1, IRX2, ISL1, ISLR2, ITGA1, ITGA2, ITGA3, ITGB2, IVD, JAG2, JAK2, KANK1, KASH5, KAT2A, KCNE2, KCNH4, KCNJ11, KCNJ3, KCNJ4, KCNS3, KDM2B, KDM4C, KICS2, KIF18A, KIFAP3, KIR3DL1, KIT, KITLG, KLRD1, KMT2D, KMT5A, KMT5B, KPNB1, KRAS, KRTAP10-5, KRTAP19-8, KRTAP4-2, KYAT3, LAG3, LAMA5, LAMB2, LAMTOR2, LAMTOR4, LAPTM5, LARS2, LAX1, LCMT1, LDB1, LETMD1, LGSN, LHX1, LIG4, LILRA4, LIMK1, LIMS2, LIN7C, LLPH, LMBR1L, LNPK, LPL, LRGUK, LRP1, LRP8, LRRC8A, LRRK2, LSM14A, LTA, LYN, LYZL4, MACO1, MACROH2A1, MADD, MAF, MAFG, MAGED1, MAP1B, MAP2K6, MAPK1, MAPK14, MAPK15, MAPK3, MAPK7, MAPK8, MATN1, MAVS, MBD3, MBD4, MBL2, MCL1, MCM9, MDH2, MDM2, MEF2D, MEIOSIN, MIEF2, MIEN1, MILR1, MKKS, MMD, MME, MMEL1, MMP28, MMP3, MORC1, MPRIP, MRM1, MRPS11, MRPS18A, MSTN, MTMR2, MTMR3, MYB, MYH10, MYH11, MYH9, MYO19, MYO1D, MYO3A, MYOCD, NAA60, NCAPD3, NCAPG2, NCBP2, NCCRP1, NDP, NDUFA13, NDUFV3, NEB, NEDD4, NEDD9, NEK9, NELFB, NELFE, NEURL1, NF1, NFATC2, NFE2L2, NFKB1, NGF, NKD1, NKX2-5, NKX2-6, NKX3-2, NLE1, NLRP2B, NMRK2, NMUR2, NOB1, NOLC1, NOP2, NOS1, NOX1, NPHS1, NQO1, NR4A3, NRARP, NRG1, NRXN2, NSMCE1, NTRK2, NUAK2, NUDT8, OAS1, ODF4, OPA1, OPRK1, OR10J1, OR14A16, OR2A2, OR2T29, OR5AU1, OR5D14, OR6B3, OR8B12, OR8S1, ORAI1, OSBP, OSR1, OTP, P2RX3, P2RX7, P2RY1, P2RY12, P4HA2, P4HB, PAK3, PBK, PCDH15, PCSK5, PCYT1A, PDE6B, PDGFB, PDGFRA, PDGFRB, PDK2, PDP1, PDPK1, PDX1, PDXP, PF4V1, PFKL, PHPT1, PI3, PICK1, PID1, PIGH, PIGS, PIK3AP1, PIK3CA, PIK3CB, PIK3R2, PIN1, PINK1, PINX1, PIP4K2C, PIP4P2, PIRT, PISD, PKIA, PLA2G2D, PLA2G6, PLA2R1, PLAA, PLAGL2, PLCE1, PLD2, PLEK, PLOD1, PLXNB1, PLXNB3, PM20D1, PNCK, POGZ, POLR2A, POM121C, PPARA, PPP1R35, PPP1R3G, PPP2R5A, PPP3CA, PPP3CC, PPP3R1, PPP4R2, PRDX5, PREX1, PRICKLE1, PRICKLE4, PRKACA, PRKAG2, PRKAR1B, PRKCB, PRKCZ, PRKD1, PRKRA, PRMT1, PRMT3, PRNP, PRSS33, PSEN1, PSMA6, PSMB11, PSMB8, PSMC1, PSMC2, PSMD1, PTCH1, PTGER4, PTH, PTPN11, PTPN22, PTPN23, PTPRC, PTPRR, PTTG1IP, PTX3, PYCARD, RAB13, RAB25, RAB39A, RAB3GAP1, RAB44, RAD18, RAD51, RAG1, RASGEF1A, RB1, RBBP8, RBM45, REST, RET, RETN, RFC5, RGCC, RGN, RHOA, RIC1, RIPK1, RIPK2, RIPOR2, RIT2, RMI1, RNASEL, RNF180, RNF217, RNFT1, RNPC3, ROCK2, RPL10L, RPL26, RPS11, RPS19, RPS27A, RPS27L, RPS3, RSPH6A, RTCB, RTN4, RUNX3, RYK, SACM1L, SACS, SAMD11, SAR1A, SCIN, SCP2, SCRIB, SDK1, SEC14L2, SEC16B, SEC22B, SEH1L, SEMA3B, SERPINB2, SERPINB4, SERPINB6, SERPINE1, SESN2, SETD7, SETMAR, SF3B3, SFPQ, SFRP1, SFRP2, SFRP4, SFTPC, SGO1, SH3RF1, SHARPIN, SHH, SHLD1, SIAH2, SIRPB1, SIRT1, SKI, SKP1, SLA2, SLC10A1, SLC12A2, SLC14A1, SLC15A2, SLC19A1, SLC1A1, SLC25A30, SLC25A38, SLC25A5, SLC25A52, SLC26A5, SLC29A2, SLC2A3, SLC2A9, SLC3A1, SLC5A12, SLC6A8, SLC7A2, SLC7A7, SLC8A2, SLC8B1, SLC9A3, SLC9A4, SLC9A8, SLX1B, SMAD1, SMAD3, SMAD4, SMAD7, SMARCA5, SMARCC1, SMCR8, SMG5, SMG9, SMN2, SMO, SMPD4, SNAP25, SNCA, SNX27, SOD2, SORCS2, SOS2, SOX1, SOX12, SOX5, SPATA7, SPC25, SPDL1, SPHK2, SPR, SPTSSA, SRD5A1, SREBF1, SRF, SRGAP2, SRI, SRSF5, ST6GALNAC5, STAP1, STAT5A, STING1, STK11, STK16, STK26, STOML2, STPG4, STRN3, STX17, STX5, STXBP3, SULF1, SULT1A4, SYAP1, SYNGR1, SYT1, SYT11, SYT12, SYT2, SYT3, SYT8, SYTL1, TAB2, TACR1, TAF1, TAF10, TAF3, TANC2, TBCEL, TBX20, TBX6, TCF7L2, TCOF1, TESMIN, TET3, TGFB1, THBS4, THOC5, TKT, TLR1, TLR2, TLR9, TMEM208, TMF1, TMSB4X, TNF, TNFAIP6, TNFRSF19, TNFRSF1B, TNFSF11, TNRC6A, TOGARAM1, TPBG, TPTE2, TRAF5, TRAPPC4, TRAPPC5, TRAT1, TRIAP1, TRIM14, TRIM27, TRIM34, TRIM37, TRIM40, TRIO, TRIP13, TRPC3, TRPV5, TRRAP, TSC2, TSLIG3B, TSPY8, TTBK2, TTC8, TTLL1, TTLL5, TUBB, TUBGCP5, TWIST1, TYROBP, UBR1, UBR2, UBR4, UCHL5, UGT1A9, UPP1, UQCRH, USF3, USP2, USP24, USP36, VAMP8, VMA12, VPS11, VPS39, VPS4A, VPS51, VWC2L, WASHC2A, WDR1, WFDC5, WNT1, WNT11, WNT5A, XBP1, XPO7, XPOT, XRCC2, YTHDC1, YWHAZ, ZAP70, ZBTB1, ZBTB7B, ZFP36, ZFP90, ZMIZ1, ZNF16, ZNF578, ZNF746, ZNF77, ZNFX1

Column: mmc5.xlsx-h_all_v2022_1_Hs_symbols-Unnamed_205
Genes (933): ABCB10, ABCE1, ABHD3, ACACA, ACAT1, ACTL9, ACTN1, ACTN4, ACTR10, ACVR1, ACVR1B, ADAMTS2, ADGRE2, ADGRG3, ADGRG6, ADNP, ADORA2A, ADORA2B, ADPRH, ADRA2B, AGO3, AIF1, AKR1B1, AKR1C1, AKT1, AKT2, ALAD, ALOX12, ALOX15, ALS2, AMDHD1, AMOT, ANGPT1, ANGPT2, ANK2, ANKLE2, ANKRD23, ANKRD27, ANKRD54, ANXA2, ANXA6, ANXA7, AP2A2, APAF1, APEX1, APOA2, APOA5, APOBEC3C, ARG1, ARHGAP35, ARHGAP4, ARHGEF1, ARHGEF6, ARRB1, ARRB2, ASS1, ATG2A, ATG5, ATM, ATP1A1, ATP1B1, ATP2A3, ATP4A, ATP5F1C, ATP6V1E1, ATRX, AXIN1, AZGP1, B2M, BARD1, BAX, BCAR1, BCL2L2, BCL7B, BDNF, BGN, BHLHE40, BICDL1, BLK, BLOC1S1, BMAL2, BMP2, BMP4, BMPR1A, BOK, BRCA1, BRCA2, BRD1, BSN, C1QBP, C2CD3, C3AR1, C4BPB, CA4, CACNB4, CACUL1, CADPS2, CALCR, CALM1, CAMK1, CANX, CAPZA1, CARD10, CARD14, CARD8, CASQ1, CBFB, CBX7, CCL11, CCL17, CCL19, CCL8, CCN1, CCN2, CCN4, CCNYL1, CCR7, CCT5, CD180, CD200R1, CD28, CD34, CD36, CD38, CD80, CDC14A, CDC20, CDC42, CDC45, CDC73, CDH1, CDH23, CDK1, CDK10, CDK12, CDK13, CDK20, CEP162, CFAP65, CFP, CHMP1B, CHMP2A, CHMP4A, CHMP4B, CHMP4C, CHMP6, CHRM2, CHTF18, CHTF8, CIAO2B, CIBAR1, CIITA, CLASP1, CLASP2, CLDN19, CLDN3, CLIP1, CLSTN1, CMPK1, CNTN6, COCH, COG3, COG7, COIL, COL16A1, COL26A1, COL3A1, COL5A3, COLEC11, COLEC12, COX7B, CPEB3, CPLANE2, CPNE1, CPS1, CPT1A, CRKL, CRY2, CSDE1, CSNK1D, CSNK1G3, CST3, CSTA, CSTL1, CTDNEP1, CTNNB1, CTNND1, CTPS2, CTR9, CXCL1, CXCL9, CYBA, CYFIP1, CYP2D6, CYSLTR1, DAB2IP, DAG1, DAPK1, DAZ2, DCHS1, DCT, DDI2, DDIT3, DDX19B, DDX39B, DDX4, DDX52, DEFA4, DGAT2, DGKI, DGKQ, DHFR, DHX36, DIPK2A, DIRAS2, DISC1, DKC1, DLG1, DMP1, DNAH10, DNAJC30, DOC2A, DOCK8, DPEP1, DPH2, DR1, DRAM2, DRD1, DSG1, DVL1, DVL3, DYNC1LI1, DYRK1A, DZIP1L, E2F1, EBF1, EDN3, EFCAB9, EFNA3, EGLN1, EGR2, EIF2AK2, EIF2AK3, EIF3H, EIF4EBP1, EIF6, ELAVL1, ELAVL4, ELK1, ELOVL4, EMC9, EME1, ENO4, ENTHD1, EP300, EPGN, EPHA4, EPHA6, EPHB1, EPHB3, EPN3, EPS8, ERBIN, ERCC1, ERFE, ERI1, ERI3, ERN1, ESYT1, ETV2, EXOC4, EYA3, F11R, FADD, FAM3A, FANCD2, FAR1, FAS, FBN1, FBXO2, FBXO27, FBXO31, FBXW8, FCGR2B, FCSK, FDX1, FES, FFAR3, FGA, FGF3, FGF5, FGFR2, FGFR3, FGL2, FHL2, FLCN, FLG, FLT3, FLT4, FLVCR1, FMR1, FOXO1, FOXP3, FPR1, FTL, FYN, FZD3, FZD6, G6PC3, GABRA3, GABRB2, GADD45A, GALNT16, GALNT8, GAS6, GATA3, GATA4, GCM1, GCNT1, GDPGP1, GFER, GFRA3, GGA2, GGNBP2, GH1, GK2, GLI1, GLI3, GLYATL1, GNAS, GNAT2, GNB3, GNMT, GPAT4, GPER1, GPHRA, GPR171, GPR37, GREM1, GREM2, GRIK1, GRIK5, GRIN2B, GRIP2, GRSF1, GTSE1, GUCY1B1, GUSB, GYS1, H1-5, H2AZ1, H2BC14, H3C1, H4C12, H4C5, H4C9, HAMP, HAP1, HCFC1, HCK, HDAC1, HIRA, HJV, HLA-DOB, HLA-DPB1, HMGB2, HMOX1, HNRNPA2B1, HNRNPD, HOPX, HOXA9, HOXB4, HOXD12, HPN, HS6ST1, HSBP1, HSD17B1, HSPA1A, HSPA9, HSPB1, HTR1A, HUNK, HYAL3, IAPP, ICA1, IFI27, IFI6, IFNA10, IFNA2, IFT172, IFT25, IGF1, IGFBP2, IKBKB, IKBKG, IL10RB, IL17A, IL1A, IL1B, IL2, IL21, IL25, IL27, IL4R, IL6, IL7R, INPP5K, INSR, IRGM, IRS1, ISG15, ISL1, ITGA1, ITGA3, ITGA4, ITGAV, ITGB1BP1, ITGB3, ITPR1, IZUMO1R, JAK3, JAM3, JCHAIN, JUN, KAT6A, KCMF1, KCNE5, KCNG3, KCNH2, KCNH3, KCNJ4, KCNJ5, KCNQ5, KIF18A, KIF1B, KIF21B, KIF2B, KIF5B, KIFAP3, KL, KLF6, KLHDC2, KLHL17, KLHL31, KPNA1, KRT6A, KRTAP3-3, KRTAP5-8, KRTAP9-1, KYNU, LAMA5, LAMTOR3, LAPTM5, LARP1, LCA5L, LCE1D, LCMT1, LDLR, LEF1, LHX4, LIF, LIMK1, LIMK2, LOC102724971, LONP2, LPAR1, LPO, LRP5, LRRC26, LRRC43, MAB21L1, MACROH2A2, MAG, MAP3K20, MAP3K5, MAPK15, MAPK3, MAPK7, MAPK8, MAPT, MARCKS, MARF1, MB, MBL2, MC3R, MCAT, MCC, MCCC2, MDK, ME2, MECP2, MED28, METTL3, MFF, MFRP, MFSD12, MIB1, MICAL1, MIF, MINK1, MIS18A, MKKS, MLXIPL, MMP7, MMS19, MOB4, MRPL1, MRPL42, MRPL57, MRPS10, MT3, MTERF3, MTERF4, MTG2, MTMR2, MXD1, MYCBP2, MYH11, MYL2, MYLK, MYO1C, MYO1E, MYO3B, MYOD1, MZB1, NAGPA, NCR3, NDEL1, NDFIP1, NDST3, NDUFS7, NECTIN3, NEDD4, NEDD4L, NEDD9, NEUROD1, NF1, NF2, NFIB, NGFR, NHERF1, NIPBL, NKX2-5, NKX6-3, NLGN2, NLRP5, NOS1, NOS3, NOTCH2, NOX4, NPHS1, NPM1, NPY5R, NQO1, NR1D1, NRDE2, NRP2, NRXN1, NTRK3, NUDT12, NUDT15, NUDT8, NUMA1, NUP107, NUP153, NUP43, NUPR1, NXT2, OAS2, OGT, OIP5, OPRM1, OR2V2, OR4F15, OR51V1, OR5L1, OR6S1, OR8G5, OR8H2, ORAI1, ORMDL1, OTOF, OTUD7B, OVOL2, P2RX4, P2RY12, P2RY2, PAFAH1B1, PAM, PARD3, PARP12, PARP4, PARVA, PBK, PBRM1, PCBP2, PCGF2, PCID2, PCK1, PCOLCE, PDCD4, PDE3B, PDE4B, PDGFRA, PDGFRB, PDK1, PDK4, PER2, PEX13, PEX19, PEX5L, PGAM1, PHIP, PHLDB1, PHPT1, PIGS, PIGV, PIK3C2A, PIK3CA, PIK3CG, PIN1, PIP4K2A, PKD1, PKN1, PKP3, PLA1A, PLA2G4F, PLA2G5, PLA2G7, PLAUR, PLEKHA3, PLG, PLK3, PLN, PLOD2, PLPP3, PLXNB3, PNPLA3, POLR2B, POLR2D, POLR2J2, POM121C, POU6F1, PPARD, PPEF1, PPP1CA, PPP3R1, PPP3R2, PPP4C, PPWD1, PRELID2, PRKAA1, PRKACB, PRKCE, PRKCG, PRKCQ, PRKD1, PRKDC, PRNP, PRPF40A, PRPS1L1, PRR7, PRTFDC1, PSD4, PSEN1, PSMA7, PSMB10, PSMB5, PSMB9, PSRC1, PTAFR, PTCHD1, PTGER3, PTGR2, PTGS2, PTH1R, PTK2, PTK2B, PTN, PTPN11, PTPN2, PTPRD, PTPRJ, PTPRN, PTPRS, PYCARD, PYDC1, RAB18, RAB33B, RAB3GAP1, RAB3GAP2, RABGAP1, RABIF, RACGAP1, RANGRF, RAPGEF1, RAPGEF2, RARG, RASAL1, RASAL2, RB1, RBM12B, RBM22, RC3H1, RCHY1, REEP6, REP15, RFX3, RGL2, RGPD8, RHEBL1, RHOQ, RIC8A, RIGI, RIPOR2, RLN3, RNF144A, RNF213, ROCK1, ROPN1B, RPA1, RPGR, RPL13A, RPL18A, RPL36AL, RPRD1B, RPS4Y2, RPS6, RPS7, RRAGA, RRS1, RSF1, RTN4, RTN4R, RUBCN, RUBCNL, RUFY3, SAMD13, SAP30, SCN9A, SDK1, SEC22B, SELE, SERPINA12, SERPINA4, SERPINB13, SERPINB3, SERPINB5, SERPINF1, SF3B5, SFRP4, SFRP5, SFTPD, SGCZ, SH2D1A, SH3RF3, SHANK2, SHC1, SHOX2, SIK2, SIRPA, SKA1, SKAP1, SKP2, SLC12A3, SLC16A1, SLC17A7, SLC18A2, SLC22A1, SLC25A16, SLC26A4, SLC2A1, SLC2A8, SLC33A1, SLC39A5, SLC3A1, SLC52A1, SLC5A2, SLC5A8, SLC6A9, SLC8A1, SLC8A2, SLC9A1, SLC9A5, SLIRP, SLK, SMAD3, SMARCC2, SMC5, SMCR8, SMPD4, SMURF1, SMYD3, SNAI1, SNAPIN, SNORC, SNRPB2, SNX1, SNX6, SNX9, SOCS5, SOX11, SOX2, SOX7, SOX9, SPC25, SPINDOC, SPINK6, SPOCK3, SPTA1, SPTBN1, SQLE, SRD5A2, SRF, SRGAP2C, SRSF6, SRSF9, SSH1, STAB2, STAP2, STC1, STK3, STYX, SUPT5H, SYK, SYNC, SYNPO2, SYT4, SYT7, SYVN1, TAAR2, TAB2, TADA1, TADA3, TAF11L2, TAF12, TAF2, TARM1, TBC1D20, TBX2, TBX21, TBX3, TBX6, TEKT5, TENM4, TFPI2, TG, TGFB1, TGFB2, TJP2, TLR2, TLR3, TLR4, TMC4, TMEM132A, TMEM192, TMEM79, TNF, TNFAIP3, TNFAIP6, TNFSF11, TNFSF12, TNK1, TNKS2, TNNC1, TP53BP1, TRAF3IP3, TRAF6, TREM2, TRH, TRIAP1, TRIM25, TRIM50, TRMT112, TRMT1L, TRPC4AP, TRPC6, TRPV1, TRPV6, TSEN54, TSPYL2, TTC39A, TUBB4B, TUBG2, TUT4, TWSG1, UBE2B, UBE2D3, UCP1, UFL1, UGDH, UGT1A1, UHMK1, UNC13C, UQCC2, UQCRHL, USF1, USP17L2, USP46, USP50, USP7, VAV1, VCP, VPS18, VPS25, VPS35, VSTM4, WDR45B, WNK3, WNT11, WNT2B, WNT3, WNT4, WRN, XIAP, XRCC3, ZACN, ZAP70, ZBED2, ZBTB16, ZC3HAV1, ZCCHC4, ZDHHC17, ZDHHC7, ZFYVE26, ZNF418, ZNF425, ZNF597, ZNF675, ZNF703, ZNF804A, ZNFX1, ZZZ3

Column: mmc5.xlsx-h_all_v2022_1_Hs_symbols-Unnamed_206
Genes (923): ABCB11, ABCD1, ABCD3, ACADVL, ACSL4, ACTC1, ACVR2A, ADAM15, ADAM17, ADAMTS20, ADCY8, ADIPOQ, ADRA1D, ADRA2A, ADRB3, AGAP5, AGER, AGO2, AGO4, AGRN, AGT, AK4, AKIRIN1, AKR1C2, AKR1C3, AKT1, ALG12, ALOX15B, ALOX5, ALPL, AMBRA1, AMFR, ANGEL2, ANK3, ANKRD13D, ANO2, ANXA1, AP2A2, APLN, APLNR, APLP1, APOA4, APOA5, APOBEC3H, APP, APTX, AQP1, ARG1, ARHGAP1, ARHGAP27, ARHGEF2, ARID1B, ARID5B, ARL13B, ARL6IP5, ARL8B, ARNT, ARRB2, ASB12, ASB15, ASB16, ASCL1, ASIC2, ASIC5, ASS1, ASXL1, ATAD2, ATAT1, ATP10B, ATP13A2, ATP1A2, ATP4B, ATP5MC3, ATP6V0B, ATP6V1F, ATP7A, ATP8B3, ATXN2L, AURKC, AZU1, B3GNT7, BAIAP2L1, BBS1, BBS4, BCL2L12, BCO2, BDKRB2, BIRC5, BIRC7, BLM, BMAL1, BMP4, BMPR1B, BPI, BRAF, BRSK2, BRWD1, BTC, BTG2, BTK, BTRC, CACNB3, CANX, CAPN3, CASQ2, CATSPERT, CAV1, CAV3, CAVIN1, CBL, CCDC85C, CCL11, CCL18, CCL20, CCL21, CCN2, CCNH, CCNK, CCS, CD2AP, CD38, CD48, CD80, CD86, CDA, CDC25A, CDC45, CDK14, CDK5RAP3, CECR2, CELA2A, CENPL, CEP131, CEP57, CFAP73, CHMP4B, CHRM4, CHUK, CIART, CILK1, CLCA1, CLIP3, CLN6, CLOCK, CLTA, CLXN, COASY, COBL, COL17A1, COL5A3, COLEC12, COLGALT2, COPB1, COX8A, CPA4, CPLX4, CPS1, CPT1A, CR1, CSF1, CSNK1A1L, CSNK1D, CSNK1E, CSNK1G2, CSNK2A1, CTF1, CTH, CTNNA1, CTNNAL1, CTNND2, CTSH, CXCL8, CXCL9, CYP1A1, CYP2E1, DAAM1, DAPK1, DAPK2, DAPK3, DARS1, DBNL, DCP1A, DDI2, DDT, DDX49, DEFA5, DEFB104A, DENND4C, DEPDC1B, DGKG, DHFR2, DHTKD1, DHX58, DIAPH1, DIO2, DIO3, DLG1, DLG5, DLL1, DMAP1, DMD, DNAAF1, DNAH2, DNAJC6, DOCK8, DOK7, DPEP1, DPEP2, DPF3, DPP4, DRC4, DRD2, DSP, DTL, DTX3, DUSP19, E2F1, ECPAS, EFEMP1, EFNB2, EGF, EIF2S3B, EIF4EBP2, EIF4ENIF1, ELANE, ELAVL4, ELL3, EML3, EPB41L3, EPHA2, EPHA7, EPHB4, EPN2, EPO, EPOR, ERCC2, EREG, ERG, ERMN, ESPL1, ETS1, EVX1, EXOSC2, EXPH5, EZH2, FAF2, FANCD2, FANCG, FASTKD2, FBXL14, FBXL20, FBXO5, FERMT1, FERMT3, FES, FEZ2, FFAR2, FGA, FGB, FGD2, FGD6, FGF10, FGF4, FGF6, FGFR1, FIS1, FLNA, FLT3LG, FLVCR1, FMN1, FOSL1, FOXF1, FOXH1, FOXK1, FOXP3, FOXRED1, FPR2, FPR3, FRRS1, FUNDC2, FXYD2, FYN, FZD3, FZD7, GABBR1, GABRA4, GABRB3, GAD1, GALNT1, GARS1, GATA4, GATA6, GBGT1, GCLC, GCNT2, GDF2, GDI1, GFPT2, GFUS, GH1, GLCE, GLI2, GLS, GNAT1, GNB2, GNG3, GNG5, GOLGA3, GOLPH3, GOT1, GOT1L1, GPAT4, GPBAR1, GPC3, GPC5, GPHRB, GRIA1, GRIN1, GRIPAP1, GRK5, GRN, GSDMD, GSK3A, GTF2F1, GTSE1, H2AJ, H2BC14, H2BC8, H3C13, H4C13, H4C9, HAP1, HAS2, HAUS8, HDAC2, HELB, HELT, HESX1, HIF1A, HLA-DPA1, HLA-DQA1, HMCN1, HMGB1, HMGCS1, HMGCS2, HMOX2, HNRNPA3, HNRNPC, HNRNPU, HOATZ, HOMER3, HOXA10, HOXA5, HOXB7, HOXD13, HRH1, HSD17B3, HSF1, HSP90AA1, HSPA1B, HSPA1L, HSPA8, HSPD1, HTR1B, HVCN1, HYCC1, IFIT2, IFNA13, IFNA4, IFNAR1, IFNB1, IFNL1, IFT80, IGF1R, IGL, IHH, IKZF3, IL10, IL13, IL17F, IL17RE, IL1A, IL1B, IL25, IL26, IL27RA, IL4, IL5, IL6, IMPG2, INIP, INO80B, INPP5K, INSR, INSRR, IP6K2, IQGAP3, IRAK3, IRGM, ITCH, ITGA4, ITGA5, ITGB1, ITIH5, ITPR2, JAK2, JAM3, JPH1, JUN, JUNB, KANK1, KAT5, KCNAB2, KCNB1, KCNE4, KCNG2, KCNJ2, KCNJ6, KCNJ9, KCNN4, KCTD13, KCTD2, KDM4A, KHDC3L, KIF3B, KIR2DL4, KLHL12, KLHL2, KLHL22, KLRK1, KPNB1, KRAS, KRT10, KRTAP2-3, KRTAP2-4, KRTAP9-4, L1CAM, LAMA1, LAMB1, LAMP5, LAMTOR3, LARP4B, LAT2, LCE4A, LGALS3, LGMN, LHFPL5, LIG4, LIMK1, LIMS1, LIPH, LLPH, LMCD1, LMO1, LMO3, LPAR3, LRFN1, LRP1, LRRC52, LSM2, LTA, LTBP4, LTF, LUC7L, LYN, MACF1, MAGEB6, MAN2A1, MAP3K10, MAP3K7, MAPK10, MAPK8, MAPK8IP2, MARVELD2, MBTPS1, MCCC1, MECP2, MED1, MEF2C, MEIS2, MET, METTL17, METTL5, MFF, MIA3, MICB, MICU3, MIPEP, MKKS, MKLN1, MMP8, MRGPRX1, MRNIP, MRPL24, MRPL44, MT3, MTPN, MVD, MYL2, MYL3, MYO1C, MYO3B, MYO5A, MYOD1, N4BP1, NAA11, NAGLU, NAP1L2, NCBP2L, NDC1, NDFIP1, NDUFAF1, NECTIN2, NEDD4L, NEDD9, NEFL, NEK10, NEK7, NEUROD2, NFAM1, NFKB1, NFKBIA, NFX1, NGEF, NHLRC1, NHS, NME2, NONO, NOS3, NOTCH1, NOTUM, NPAS4, NPTN, NR0B1, NR0B2, NR1D1, NR2C1, NR4A3, NRG1, NRIP1, NRK, NRP1, NRXN2, NTRK1, NUDT19, NUMA1, NUP107, NUP35, NUP88, NUP98, NXT1, OAS3, OBSL1, OGT, OR10G8, OR10H4, OR13C9, OR1G1, OR51B5, OR5D18, OR6F1, OR8B8, OR8D1, OR8H3, ORC3, ORMDL3, OSR1, OSTC, OXSR1, P2RX2, P2RX5, P2RX7, PABPC4L, PAFAH2, PAGE4, PAGR1, PAK1, PARP1, PCBP4, PCK2, PCSK1, PCYT1B, PDCD2, PDCL3, PDE4D, PDGFD, PDGFRB, PDK2, PDK3, PDLIM3, PDZD7, PDZK1, PELI1, PELI3, PELO, PEX14, PEX2, PGAM2, PGAP4, PGC, PHB1, PHF10, PHF14, PHF8, PIAS4, PIK3C2B, PIK3CA, PIK3CB, PIK3R2, PIK3R4, PIK3R5, PIN1, PINK1, PINX1, PITX1, PIWIL2, PIWIL4, PKD2, PKHD1, PLA2G6, PLA2G7, PLCB1, PLCG2, PLD1, PLK1, PLK3, PLXNB2, PMAIP1, PNMT, POLDIP2, POLR2C, POTEI, POU5F1, PPARG, PPIA, PPM1E, PPP1CB, PPP1R11, PPP3CB, PPP3R2, PRAMEF9, PREX1, PRICKLE1, PRKCA, PRKCQ, PRKCZ, PRKN, PRNP, PRPF19, PSEN1, PSMB1, PSMC3, PSMD9, PSME4, PTCH1, PTEN, PTGER4, PTK2B, PTK7, PTPN6, PTPRF, PTPRN2, PTPRO, PTPRZ1, PTX3, PUM2, PYCARD, QSOX1, RAB11FIP4, RAB14, RAB27A, RAB8A, RAB9A, RAC1, RACGAP1, RAD21L1, RANGRF, RARA, RBBP8, RC3H1, RCVRN, REEP3, RGN, RHOB, RHOBTB2, RIMS2, RINL, RIPK1, RNASEK, RNF103, RNF183, RNF187, RNF40, RNGTT, RNMT, RNPS1, ROBO1, ROBO2, ROCK2, ROR1, RORA, RPL11, RPL27A, RPL5, RPS27, RPS27L, RPS4Y2, RPS6KA2, RPS6KB1, RPTOR, RUFY3, S100A8, SAMD1, SANBR, SARM1, SBDS, SCARB1, SCG2, SCIMP, SCNN1B, SCP2D1, SCTR, SDC2, SELENOS, SELL, SEMA5B, SEMA6D, SEMA7A, SENP6, SENP7, SEPTIN2, SERP1, SERPINA1, SERPINA5, SERPINB5, SERPINB6, SERPINE2, SETDB2, SF3A2, SFRP1, SFRP2, SFRP5, SH3GLB2, SHROOM2, SHTN1, SIRT2, SIRT6, SIRT7, SKIL, SLC10A1, SLC11A2, SLC12A4, SLC17A6, SLC19A1, SLC20A1, SLC22A3, SLC22A5, SLC25A23, SLC25A34, SLC25A51, SLC2A10, SLC2A3, SLC30A6, SLC30A8, SLC35D3, SLC38A4, SLC3A2, SLC45A3, SLC46A2, SLC4A8, SLC51A, SLC6A11, SLC6A3, SLC7A7, SLC7A8, SLC8A1, SLC8A3, SLCO3A1, SLCO4C1, SLIT3, SMAD1, SMAD3, SMAD5, SMAD7, SMARCD1, SMC1A, SMOC2, SMPD3, SNRPG, SOCS1, SORL1, SOX11, SOX17, SOX2, SOX5, SPACA6, SPC25, SPG21, SPI1, SPN, SPSB4, SPTA1, SRC, SRD5A2, SRF, SRP9, ST6GAL1, ST8SIA5, STAP1, STARD10, STARD8, STAT1, STAT3, STMN4, STRA6, STRN4, SUFU, SULT1C4, SUMO1, SUN1, SYNGR3, SYPL2, SYT12, SZT2, TAAR6, TACR3, TAF4, TAFA5, TAFAZZIN, TARDBP, TBC1D13, TBK1, TBX4, TBX5, TCAP, TDRD3, TERT, TFEC, TGFA, TGFB1I1, TGFBR1, THOC1, TIAM2, TICAM2, TLR4, TLR7, TLX3, TMEM184A, TMEM39A, TMEM88, TMEM98, TMTC1, TNF, TNFAIP6, TNFRSF11A, TNFSF10, TNFSF11, TNFSF4, TNNI1, TNXB, TOPBP1, TOR1A, TP63, TRAF1, TREM2, TRHDE, TRIM2, TRIM35, TRIM49, TRIM75, TRMO, TRPM2, TRPV6, TSEN34, TSPO, TSSK1B, TTC21A, TUBA3D, TUBB4A, UBC, UBE2Z, UBXN2B, UGT1A1, UGT1A8, UNC5C, UPB1, USF2, VAC14, VASP, VAV1, VCP, VEGFA, VKORC1, VPS13A, VPS16, VPS35, VPS39, VPS4A, VRK1, VSTM2L, WDR45B, WFDC12, WHRN, WIPI1, WNK4, WNT1, WNT4, WNT7A, WNT9A, WT1, XRCC5, YIPF2, YY1, ZACN, ZFP42, ZFYVE16, ZNF106, ZNF417, ZNF525, ZNF592, ZNF746, ZNF784, ZSWIM4

Column: mmc5.xlsx-h_all_v2022_1_Hs_symbols-Unnamed_207
Genes (917): ABCA5, ABHD6, ABL1, ABR, ACAT1, ACBD3, ACTL6A, ACVR1, ADAMTS2, ADAMTS3, ADCY6, ADGRB3, ADIPOR1, ADM, ADRA1D, ADRA2C, ADRB2, AEBP1, AGO1, AGT, AGTRAP, AICDA, AIF1, AKR1D1, AKT1, AKT2, AKT3, ALDH1A2, ALG14, ALK, ALOX12B, ALPL, AMFR, AMOT, AMPD3, ANAPC11, ANAPC16, ANKLE1, ANXA1, ANXA8, AOC3, AP1B1, APAF1, APC, APOC1, APOC3, APP, APPL1, AQP1, ARF6, ARG1, ARG2, ARHGAP15, ARHGAP4, ARID1B, ARK2N, ASIC1, ASTL, ATG14, ATG9A, ATP1A3, ATP1B2, ATP1B4, ATP2A1, ATP2B1, ATP5IF1, ATP5ME, ATP5MK, ATP6AP1, ATRX, ATXN3, AVP, AZIN2, B3GNT5, B4GALT5, BACE1, BAD, BAG3, BAX, BBS1, BBS2, BBS5, BCAS3, BCL2, BCR, BECN1, BLMH, BMP10, BMP2, BMP6, BRD1, BRSK1, C2CD2L, C3AR1, C5, C5AR2, C9orf72, CAAP1, CACNA1I, CACNB4, CACNG1, CACUL1, CALCA, CALM2, CAMK2D, CAMLG, CANX, CAPZB, CARTPT, CASP3, CASP4, CAST, CAV3, CBLC, CC2D2A, CCDC125, CCDC47, CCDC88B, CCL13, CCL19, CCL21, CCL24, CCL3, CCN2, CCN3, CCN4, CCNF, CCNY, CCR2, CCR9, CCT2, CD151, CD4, CD40, CD68, CD74, CD86, CDC25B, CDC42, CDK16, CDKL1, CDT1, CELA1, CEP131, CFAP52, CHCHD2, CHMP4A, CHRM3, CHRNA9, CIITA, CIMAP3, CLCF1, CLEC4C, CLEC4D, CLTRN, CNOT4, CNOT9, CNTN4, COL18A1, COL4A3, COX15, CPEB1, CPEB2, CPNE1, CPOX, CPT1A, CPT1B, CPTP, CR1, CRABP2, CRB2, CRIPTO, CRX, CRY1, CSF1R, CSNK1A1, CSNK2A1, CSPG4, CST3, CST9L, CTBP1, CTDSP1, CTLA4, CTNNB1, CTNND1, CTSG, CTSK, CUL9, CXCL10, CXCL11, CXCL16, CXCL9, CXCR1, CXCR4, CYB5R2, CYBA, CYFIP1, CYP2E1, CYP2F1, CYP8B1, CYTH3, DAAM1, DAB2, DAPK2, DAZ1, DAZ4, DBH, DCAF11, DCLRE1C, DCST1, DDRGK1, DDX5, DEFA1, DEFA6, DEK, DHFR2, DHRS7B, DICER1, DIPK1B, DIS3, DISC1, DKC1, DLG1, DLG3, DLG4, DLL1, DLX1, DMRTC2, DNAAF19, DNAH7, DNM1, DOC2B, DPAGT1, DPCD, DPPA3, DPY19L2, DPY30, DRD2, DRD3, DRG2, DROSHA, DTL, DUSP19, DYDC1, DYNC1I1, DYNC2H1, E2F7, ECM1, ECT2, EDA, EDEM2, EDN3, EEF1A1, EFCAB9, EFHC1, EGF, EGFR, EGR2, EIF2AK2, EIF4E, EIPR1, ELF3, ELOVL5, ELOVL7, EMILIN2, EPG5, EPHA1, EPHB2, EPO, ERBB2, ERCC6, EREG, EXO1, EXOC1, EXOC4, EXT1, EZR, F2, F2R, FABP1, FADD, FAM168A, FANCA, FAP, FASLG, FBF1, FBXO31, FBXO33, FBXO45, FBXW7, FCGR2B, FDFT1, FEZ1, FGB, FGF10, FGF18, FGF20, FGF23, FGF5, FGF7, FGFBP1, FGFR2, FGFR3, FKBP14, FKBP6, FLCN, FLII, FLT4, FN1, FOXA1, FOXD1, FOXJ1, FRMD4A, FSIP2, FZD10, FZD4, FZR1, G6PD, GABRA5, GABRG2, GAD2, GALNT2, GATA6, GBA1, GBP1, GCLM, GDE1, GDPD2, GFER, GFRA1, GGA3, GH2, GHRL, GHSR, GLI1, GLI3, GLUD1, GNAT2, GNB2, GNG12, GNG5, GNPAT, GORASP2, GPC4, GPC6, GPCPD1, GPD1, GPM6A, GPR183, GPR68, GPRASP3, GPS2, GPSM2, GPX1, GREM1, GREM2, GRHL2, GRID1, GRIN2A, GRXCR2, GSK3B, GUCA1A, GYG1, H1-6, H2AC14, H2BC6, H2BC8, H3C1, H4C15, H4C7, H4C9, HACD1, HAT1, HBB, HBD, HBEGF, HDAC1, HDAC3, HDGF, HECTD1, HECW2, HELLS, HEMK2, HERC5, HERPUD1, HGS, HIF1A, HLA-DPB1, HLA-DQA2, HMGCS2, HMOX1, HNRNPF, HNRNPK, HOMER2, HOOK2, HOXA11, HOXA13, HOXD11, HPX, HRH1, HSD17B1, HSD17B2, HSP90AA1, HSPA2, HSPB6, HTR1D, HUS1, HYAL2, IER3IP1, IFNA14, IFNA5, IFNG, IFT25, IGFBP5, IGLL1, IL10, IL11, IL1A, IL1B, IL2, IL3, IL31RA, IL6R, INPP5E, INPP5K, INS, INTS1, IQGAP1, IRAK4, ITGA6, ITGAM, ITGAV, ITGB1, ITGB3, ITPR1, ITPR3, IVD, JPH4, JUN, JUNB, JUND, KAT6B, KCNJ3, KCNJ8, KCNK1, KDM6B, KDR, KEAP1, KHK, KIF3B, KIF6, KIFAP3, KIR3DL1, KLC3, KLF6, KLHL17, KLK13, KMT5C, KPNA2, KRT12, KRT80, LAD1, LAPTM4B, LARS2, LCK, LDHA, LDLR, LFNG, LGALS3, LGALS4, LGALS9, LHX3, LIN7A, LMO2, LPAR3, LPIN2, LRP2, LRP6, LRRC38, LRRC4C, LSM3, LTA, LYN, MAG, MANF, MAP1B, MAP1LC3B, MAP2K4, MAP3K10, MAP3K11, MAP3K4, MAP7D2, MAPK13, MAPK14, MAPK8IP2, MAPK9, MARK1, MARK2, MASTL, MATN1, MAU2, MCM3, MCPH1, MDGA2, MDK, MEAF6, MED25, MEF2C, MEF2D, MEIS1, MESP1, MET, METTL25, MFN1, MGAT3, MINAR1, MITD1, MMD2, MMP25, MORF4L1, MOSPD2, MPL, MRPL13, MRPS7, MSN, MT1A, MTCL1, MTF2, MTSS1, MTX3, MUC13, MUL1, MVK, MYH13, MYL3, MYL6, MYLK4, MYO1D, MYO3A, MYO5A, MYO5B, MYOG, NACAD, NANOS2, NCK2, NEDD9, NEU2, NEUROG1, NF2, NFKB1, NFYA, NGFR, NIT2, NKD1, NKX3-1, NKX6-3, NMS, NMT1, NOL6, NOTCH1, NPIPA1, NPY, NR1H4, NR2C2, NRG1, NRP1, NRXN1, NUDT14, NUMB, NUP133, NUP205, NVL, OMP, OPN3, OPRD1, OR10AG1, OR10G9, OR13D1, OR14K1, OR1A2, OR2A4, OR4K14, OR51B4, OR5AS1, OR8D2, OR8G1, P2RX1, P2RX7, P4HB, PACS1, PACS2, PADI6, PAIP2, PAK2, PAK6, PANX1, PAWR, PCBP2, PCNA, PCSK5, PDCD10, PDE4B, PDE5A, PDGFA, PDGFRA, PDK3, PDK4, PEBP1, PEX5, PFAS, PGBD5, PHB1, PHC2, PHF20, PHKA1, PHKG1, PI15, PIERCE1, PIGL, PIGO, PIK3C2G, PIK3CA, PIK3CB, PIN1, PIP4K2A, PIP4P1, PIP5K1A, PISD, PITX2, PITX3, PKLR, PLA2G4A, PLA2G4C, PLA2G6, PLAG1, PLD1, PLD2, PLD6, PLEC, PLGRKT, PLPP3, PMEL, PMEPA1, PML, POLR1B, POLR2E, POLR2H, POM121, POMC, POTEJ, POU4F2, PPFIA3, PPP1CC, PPP1R10, PPP1R1C, PPP2R5B, PPP3CA, PPP3CC, PPP6C, PREPL, PRKAA1, PRKCH, PRKCZ, PRKDC, PRKN, PRNP, PROK1, PROM2, PRTN3, PSD, PSMD2, PTEN, PTGDS, PTGS2, PTK2B, PTN, PTPMT1, PTPRD, PTPRG, PVR, PYCARD, PYHIN1, RAB20, RAB3A, RAB4B, RAC2, RAD21, RAF1, RARB, RASAL1, RASGRF2, RASL11B, RASSF9, RBFOX1, RBL1, RBM22, RBMS3, RBPJ, RC3H1, RELA, RELN, REM1, RGN, RGPD6, RHOJ, RHOT1, RIGI, RIMS3, RIN3, RNF14, RNF144B, ROBO2, ROR2, RPH3AL, RPL23, RPL6, RPS29, RPS7, RPUSD1, RPUSD3, RRM1, S100A10, S100A8, S100A9, SALL1, SAP30, SASH3, SCT, SEC11C, SECISBP2, SELP, SENP1, SEPTIN2, SERPINA11, SERPINA4, SERPINB6, SERPINB7, SERPINE1, SETD1A, SETD4, SH2D1A, SH3RF3, SHANK2, SHH, SHISA8, SHROOM4, SIRPA, SIRT1, SIRT2, SIRT5, SIRT6, SIRT7, SIX5, SLC10A2, SLC10A6, SLC12A2, SLC13A1, SLC13A3, SLC13A4, SLC17A8, SLC22A1, SLC22A2, SLC25A1, SLC25A22, SLC25A5, SLC46A2, SLC4A1, SLC5A1, SLC60A1, SLC6A12, SLC6A5, SLC7A5, SLC8A1, SLC8A2, SLC9A1, SLC9B1, SLCO1B3, SLIT3, SLITRK3, SLX1A, SLX1B, SMAD2, SMAD6, SMAD7, SMARCD2, SMO, SMTNL2, SMURF1, SNAP25, SNX1, SOD1, SOX13, SOX14, SOX17, SOX9, SPATA46, SPDYE1, SPHK2, SPI1, SPICE1, SPOP, SPRR2A, SPTA1, SPTAN1, SRARP, SRCIN1, SRF, SRP14, SRPK2, ST3GAL1, STAP1, STAT2, STAT5B, STK11, SULT1B1, SUV39H1, SYK, SYNE2, SYT8, SYTL4, TAAR8, TACC1, TAF4B, TAFAZZIN, TARDBP, TASOR, TBK1, TBX2, TCP11, TDRD9, TEK, TEX19, TGFB1, TGFB2, TGFBR2, TINAG, TINF2, TLX3, TM4SF5, TMEM107, TMEM170A, TMEM201, TMPRSS6, TNF, TNFRSF8, TNNI2, TNS2, TOGARAM1, TOMM22, TOR1A, TPCN1, TPO, TRAF2, TRAPPC1, TREM2, TRH, TRIM21, TRIM23, TRIM24, TRIM32, TRIM38, TRIM4, TRIM8, TRIP12, TRPC7, TRPV1, TRPV3, TSSK2, TSSK6, TTC7B, TTL, TUBA3E, TUBAL3, TUSC3, TVP23B, UBE2F, UBE2J1, UBE2J2, UBE2T, UBR1, UCN, UGT1A10, UNC5D, UQCC3, USP13, USP17L24, USP22, USP28, USP33, VAMP3, VAX2, VCAM1, VDAC1, VEGFA, VIM, VPS13C, VPS54, VPS72, VPS8, WASHC5, WDR74, WIZ, WNK1, WNT4, WNT5A, WNT8A, WNT9B, YWHAB, YY1, ZBTB1, ZC3HAV1, ZDHHC17, ZNF350, ZNF431, ZNF548, ZRSR2, ZWILCH
